Paper: PMC9038766
Source: Rummagene, which extracts columns of genes from supplementary tables. Genes are given as human symbols even where the study used another organism, and not in the table's order.

Column: 41396_2021_1119_MOESM2_ESM.docx-1-Gene
Caption: For siRNA transfection, HCT116 and L**S1**  Supplementary Tables
Genes (11): ACTB, EHMT2, TNFAIP1, HERC6, HECTD3, RNF128, HERC1, NEURL1B, CDH1, HERC3, HECTD2
